Gene lists read by software from the paper's tables and supplementary files (Rummagene). Names were converted to human gene symbols, whatever the organism studied; row order is not kept.

Genes (25): ALOX5AP, NR1D2, SLC6A6, NELL2, HYCC2, AVIL, CREB5, HNRNPDL, TREM1, OTX1, GK, CCNJL, ADM, CNTNAP3, BCL2, SLC22A4, NFAM1, GCA, MPZL1, CSNK1E, B4GALT5, MAL, DAAM2, TMEM140, ST6GALNAC2
Column: BIES-37-544.nxml--Unnamed_0
Caption: and also the timing of sleep relative to the central circadian clock are investigated, **2**  Human genes characterized as robustly rhythmic in human blood and their rhythmicity in other samplesHuman gene symbolNR1D2SLC6A6FAM126BMPZL1HNRPDLTMEM140B4GALT5GCACSNK1ECCNJLST6GALNAC2ADMBCL2SLC22A4GKMALALOX5APAVILCNTNAP3DAAM2NELL2NFAM1OTX1TREM1A_24_P725998A_32_P133564HCG27CREB5

Paper: PMC5031210
